Gene lists read by software from the paper's tables and supplementary files (Rummagene). Names were converted to human gene symbols, whatever the organism studied; row order is not kept.

Genes (1142): RAC1, FSTL3, CD47, DNAJA1, RPL35A, ZFP36L2, MNDA, PPP1R12A, FLOT2, RPL35, VRK1, PFDN5, NTNG2, ARPC1B, SURF4, NDUFA13, TOR1AIP1, CTNNB1, CD59, RPS12, CST7, NR4A2, UGCG, ASAP1, ATP5MF, NAA38, UBE2D3, ARL6IP5, H3-3B, JTB, ACTB, PKM, SERPINA1, FBXO5, UQCRH, ATP5PB, CELF2, CIRBP, CSNK2B, CLEC12A, STMP1, RPL5, EEF1A1, AURKB, ACTN1, MRPL51, CCPG1, ZBTB7A, ANXA11, LCOR, MAPK14, SUMO3, DEFA1, PNRC1, C9orf78, YWHAZ, ABCA13, IL17RA, GSR, EDF1, IER2, RPL7A, MGAT4A, PRR13, CDCA7L, EZR, UBE2L3, SRSF7, RHOG, HLA-A, DDT, RBM3, HP, WASF2, SON, SMG1, PTPRC, RPS27A, EIF1, RPL21, PSMA4, DUSP6, EIF1AX, TENT5A, GRK2, TMEM106C, SAT1, LDHA, ASAH1, PAXBP1, RPL22, CMTM6, ARL6IP4, RPS6, METTL9, SNX3, JAK3, BARD1, FLOT1, NUCB2, NDUFB8, RBM39, ABI1, CPEB4, RPS24, WAC, H1-0, ROCK1, PSTPIP1, EIF2AK2, TCN1, MEGF9, AP3S1, HNRNPM, SF3B5, GNB2, EMP3, FTH1, PUM1, SORT1, EEF1B2, IER3, PTPN7, CFP, RAP1A, SQOR, FDFT1, RAN, CAPZB, LSM5, CD164, HM13, RBBP4, RAB13, PNN, VSTM1, RPS28, CBX5, SUCO, PRDX5, TMSB4X, RNF24, RPS7, WTAP, PSAP, WDR1, ENY2, PPIA, TOPBP1, XRCC5, IRAK3, AP1S2, LST1, NACA, MT-ND4L, EMB, H4C3, STXBP5, SEC63, CD302, S100P, TIMP2, SLC16A3, SF3B2, FOSB, CHIT1, BLTP1, RPL37A, HCST, SRPK1, LNPEP, CXCR4, MED13L, FAR2, COX7B, CXCL8, ELOB, ACTR2, B4GALT5, ATF4, CAT, ATP6V0D1, INTS6, LTA4H, CENPL, PLP2, EEF1D, SLC25A3, PTMA, PDXK, NDUFS6, GMFG, SELENOK, RPLP0, TRAPPC1, CD55, FANCI, PCLAF, RPS4X, HNRNPA2B1, TUBA1A, SREK1IP1, SLA, FMNL1, CENPF, TAX1BP1, UBB, CKS2, ATP5MJ, MZT2B, LNPK, ITGB3BP, TFF3, HMGB1, ARID1A, PRTN3, FKBP1A, KIF5B, RBMS1, RBPJ, ILF3, RPS5, ATP6V0B, RPSA, COX6C, SRSF3, FUT4, PCBP1, DLGAP5, RAC2, FAU, BLOC1S1, ATP5IF1, OLFM4, CARHSP1, ELF2, BUB3, DHFR, EDEM3, RSBN1, MAP3K8, CEP78, PDE4D, METAP2, CRISP3, SUSD3, RNPS1, ME2, RPL27, TSC22D3, RBX1, NDUFA2, S100A8, RPL34, SNRPF, RPL39, ARPC2, EZH2, RHOA, KMT2E, DNAJC8, UXT, BRCA2, SCAF11, FLNA, RPS26, DIAPH1, UBA6, SYNE1, CPNE2, BNIP2, CFL1, GPSM3, MYO1F, JPT1, RBM14, PCBP2, HSP90AA1, PYGL, RPL32, TNRC6B, CLTA, ERP29, COPS9, ZNF207, GRB2, CCND2, OST4, HNRNPA0, CELF1, SCP2, CBX3, RAB31, ENTPD1, CEACAM3, UQCRQ, PPP4C, C6orf62, RPL31, AIF1, HSBP1, PPP1CA, PTBP3, HMGN1, SRRM1, RHOB, RIF1, TRMT112, RNASE2, HNRNPR, TBL1XR1, PSMA7, SEPTIN7, DEFA3, SLC40A1, VAT1, PDZD8, LMO4, CALM3, ALOX5AP, ATP8B4, COL17A1, CEACAM8, MSRB1, AGPS, SEM1, TIAL1, PHIP, PYCARD, TMBIM6, DDX5, ALDH3B1, RPS3, BBLN, IRF2BP2, CITED2, RPL9, FUS, HSPA8, PAG1, RPL17, MAD2L1, PSME1, KLF7, RPL13, CD24, IQGAP1, SRSF2, SAP18, RPL11, MS4A4A, SORL1, WDR83OS, RAD21, SERPINB1, BASP1, TMPO, ARID1B, TRIR, PGAM1, TSPO, MT-ND1, GABARAP, NDUFS5, ZBTB20, SEC61G, ACTG1, UQCR11, TRA2A, HNRNPL, RPL27A, HLA-B, SLC44A1, EDEM1, TSPAN2, HSP90B1, RAP1B, RPL7, NIPBL, PRKAR1A, MYL6, DUSP1, RPS3A, GRN, TMEM219, KDM5A, UBE2I, AMD1, PTPN22, S100A6, SEC62, RPS16, PIAS1, MIDN, PABPC1, SYF2, ATP5F1D, SET, RSRP1, HAPSTR1, RBMX, MT-ATP8, NONO, HSD17B12, MBOAT2, UBC, STMN1, PSTPIP2, CLINT1, COX5B, KPNB1, SYPL1, DNAJC5, ADSS2, GDI2, S100A4, LCN2, TMED2, RTN4, CFLAR, PPP1CB, CSF3R, SKP1, RPL37, COX7A2, CLEC5A, RPL6, NUDT21, PAK1, NDUFA3, MGST1, CBX4, TOMM7, MCEMP1, GSTO1, EFHD2, RPL38, PAPOLA, COX7A2L, TKT, SFXN1, SUMO2, SYK, HSD17B11, JDP2, ETHE1, HNRNPUL1, MORF4L1, HNRNPF, LIMS1, ATP6V1G1, C1orf162, RGL4, UQCRB, RAB11FIP1, HBB, ADGRG3, EEF2, BSG, TESC, TYMS, ANAPC16, ATP6AP2, MSN, PGLYRP1, TMBIM4, AIG1, TM9SF2, ITM2B, G6PD, MICOS10, MT-ND5, RCOR1, SRSF5, ARHGAP24, CCNL1, RETN, YPEL5, EIF4A1, SPN, ANP32A, EML4, NAP1L1, DNAJC7, MAP1LC3B, LYPLA1, LIN7A, PRDM2, HIPK1, CD63, SEC61B, HLX, KHDRBS1, NFATC2IP, LAMTOR1, JUN, PHF20L1, P4HB, NCAPD2, MT-ND4, RPS10, SH3BGRL3, CCNA2, CAPZA1, SF3B6, DDX3X, TXNIP, PRKDC, HBA2, ARL6IP1, PRPF40A, RPN2, MYH9, ATP5MG, PTTG1, CCDC85B, LUC7L3, COXFA4, GSTP1, PRPF38A, HNRNPAB, NCOR1, GTF2I, NPC2, MRPL57, TSN, RANBP1, TALDO1, KLF13, NSUN5, TRA2B, MT-ND2, PAK2, KIF11, OSCAR, TRABD, LITAF, PCNA, ELANE, ENO1, PRRC2C, EIF4G2, POLE, RTN3, COX6A1, ARF6, RPL23, ILF2, CSGALNACT1, DBF4, LAIR1, MMADHC, NUCLEOLIN, SERF2, MPO, ATP5PF, PPP1CC, TFDP1, SNRPG, LPGAT1, DDX17, SERINC3, CHCHD2, RPS15, POLR2L, CNN2, ELF1, CALM2, RPL3, H1-2, CHMP2A, RPS15A, KLF6, LENG8, ANXA4, BRK1, NAMPT, DEFA4, XRCC6, ID2, SHCBP1, CCND3, PTPN6, NEDD8, DNAJC13, FCER1G, YME1L1, COX4I1, H3C2, SMC4, PJA2, MMP8, MT-CYB, EID1, JAK1, HSPA1A, HNRNPA1, SRGN, H3-3A, DUT, ALOX5, EIF4EBP2, RRM1, B2M, CEBPE, NDUFB7, MID1IP1, POMP, SNX10, H2AZ1, MBD4, ARPC5, DYNLL1, SLK, VPS29, CKLF, KPNA2, TPI1, CYP4F3, FGR, NDUFB9, RPL19, AZU1, CLK1, TUBA1C, OTULINL, CEBPD, GLIPR2, APPL1, CNTRL, CDKN3, COX8A, BIN2, GCLM, RACK1, RPL30, SKAP2, BCLAF1, RPS17, IDH2, RPS20, CAST, COX17, ATF7IP, APAF1, IVNS1ABP, RRM2, VMA21, MIS18BP1, SPINT2, KIDINS220, CRTAP, RAB5IF, HLA-E, CDV3, PFKFB3, ITGB2, PNISR, GBA1, RPS18, HDGF, ANP32E, MTF2, YWHAQ, ROMO1, HNRNPH1, RPN1, PGD, RPL10, RALGAPA2, MZT2A, CKS1B, CDC50A, RPL14, HIPK2, ARFGEF1, M6PR, CDKN2D, RPL12, DDX6, PRAM1, ARRB2, SERP1, MT-ND3, CALM1, KLF5, RGS19, EIF1B, LASP1, LBR, ANLN, HNRNPDL, VIM, TACC1, NSD2, RBM17, FUBP1, FTL, ITGAM, SCAND1, MBNL1, ARPC3, ANKRD13D, HNRNPA3, MTPN, RPS27, RPS2, BST1, ACTR3, WSB1, ERO1A, EVI2B, ORAI2, RPL15, SLPI, RPL24, SRP14, SF3B1, PADI4, H2AX, GHITM, GCA, PTP4A2, PIP4P2, HNRNPC, TLE4, RAB27A, FAM111A, SREK1, ARHGAP9, STOM, ATP5MC3, LYZ, RPL41, TPT1, CSNK1A1, DCTN3, GADD45A, ATP5PO, PIK3CB, SLC2A3, BAZ1A, MT-CO2, H2AZ2, H1-4, CEP350, APP, AP2S1, COX7C, CYSTM1, SH3BGRL, CITED4, UBA52, ICAM3, HNRNPD, MIER1, ABHD5, YBX1, RPS14, P2RY13, AZI2, CTSS, SYNGR2, RPL29, SPCS2, MT-ATP6, DBNL, NAPRT, NDUFB11, RPS13, POLE4, LYST, BNIP3L, IRS2, GAPDH, ANP32B, RPS21, MTDH, BAZ2B, COX20, RIOK3, UQCR10, PFN1, NCOA7, IDI1, STAT3, CNPY3, LAMP2, GABBR1, PRKAA1, ADD3, PRMT2, RUNX1, PTK2B, CORO1A, CERT1, TMEM59, SERBP1, FBXO9, SLC20A1, ACTN4, UBL5, BPI, PSMB3, EIF3L, NDUFB1, RNASEH2C, TMSB10, STT3B, PSMA1, NDUFB2, VASP, PABPC4, PABPN1, CSTA, PRP4K, SPTLC2, UBXN4, FOXP1, PLCG2, OAZ1, RPL36, TUBA1B, MT-CO3, PET100, ANKRD28, XRN1, STK4, RBM25, EIF5, FOLR3, FERMT3, RPL18, GABARAPL2, ATP5PD, CDK1, ARPC4, PDS5B, LRRFIP1, ADISSP, AGTPBP1, SPI1, S100A12, SEC11A, GNB1, GNAQ, RNASE3, TMX4, TPM1, PTBP1, H1-10, TPX2, ANXA3, NFE2, CYCS, RPL28, CKAP4, PPP1R18, LDLR, MCL1, SLC38A2, NKG7, DOP1B, PKMYT1, VAMP8, SKA2, RGCC, RPL36AL, CDC42, KIF1B, SLC25A5, UQCRFS1, TMEM123, CD82, LGALS3, GGNBP2, ADPGK, TACC3, BIRC5, PTX3, SUN2, DDX21, PCMT1, MT-CO1, GNG5, ALDH2, TMX1, ST13, RPS25, NDUFA1, UBE2C, ANXA1, DYNC1I2, PLEKHA2, RPA3, LCP1, NCF1, RPL8, YWHAH, INHBA, SRSF4, ATP5ME, NDUFA11, MMS22L, CENPE, SVIP, DOCK2, UGP2, PSMD7, CSGALNACT2, CSDE1, BTF3, GLRX, NCF4, PPP2R5C, HMGN2, SLC71A2, DYNC1LI2, JUNB, ARPP19, SLTM, CCNDBP1, SMC3, GNAS, CAMP, DCP2, PLSCR1, DAZAP2, DEK, NUSAP1, ATP2A3, VCL, RPL13A, CTSD, COTL1, KTN1, HNRNPK, APMAP, TRIP12, RSL24D1, IKZF1, AAK1, CYBB, USP1, EIF3E, ATOX1, HINT1, PPP2CA, PPM1B, RBM5, CAPG, ANXA6, HNRNPU, JUND, SMCHD1, KBTBD7, RPS19, PSMA2, UBE2J1, MAP2K3, CCDC88B, PLEK, KNL1, ENSA, LTF, RPS11, C11orf58, MAPK1, RPLP2, EIF3K, AGTRAP, GNAI2, LPCAT2, HP1BP3, C21orf58, SRP9, ARHGDIB, MYL12A, TMEM258, GLRX5, TMEM170B, PTPRE, FAM107B, TAF7, EIF4B, TBCA, CHD2, HNRNPH3, SERTAD2, EIF3A, CLIC1, CYRIB, RPS8, ATP6V0E1, MYL12B, RPS29, SSR4, ATP5F1E, RPS9, FYB1, YWHAB, TERF2IP, GRK6, H2AC20, TAGLN2, BZW1, COX6B1, PAPSS1, TAOK3, S100A11, ACAP1, RPL18A, RPLP1, MPHOSPH9, RSRC2, CHI3L1, MOB1A, FDPS, VCP, TMA7, GYG1, HMGB2, PGK1, PPDPF, MS4A3, NASP, DENND3, RPS27L, CCNI, RPL36A, LSM3, SLC36A4, CDA, TUBB, PRPF38B, NKTR, RAB32, RFLNB, SERPINB10, GNAI3, SNRPD3, SPCS3, NUCKS1, TPP1, GSN, LAMTOR4, SPTBN1, FES, YY1, RFWD3, LAPTM5, FCN1, LSM8, VAPA, SMC1A, COX5A, ENPP4, S100A9, STAG2, SMC2, TGOLN2, TNFAIP8, ATAD2, BRI3, CAP1, ANXA5, RPS23, ARGLU1, RPL26, PSMB1, CEACAM6, GALNT1, SFPQ, TOP2A, RBM8A, TXN, RPL4, TPM3, RPL10A, MARCKS, PPIG, TYROBP, GPI, TPR, ELOVL5, SRRM2, ZCCHC8, CGGBP1, FAM217B, VPS28, SLC25A24, TECR, SUB1, CEACAM1, IFITM2, KLF2, VPS35, FXYD5, HIF1A, NCKAP1L, VAMP2, SF1, SRSF10, ACAP2, COMMD6, MACROH2A1, EIF2S2, N4BP2L2, PLAC8, CPNE3, PRKCB, ASPH, FOS, UBE2S, SLC75A1, SRSF9, NDUFB10, DEFA1B, OSTF1, SUZ12, MKI67, STXBP2, ZFAND5, CYBA, ARF1, SRSF11, RPL23A, TUBA4A, EWSR1, TUBB4B, ARG1, BTG1, SH3KBP1, H1-3, CD46, ARHGDIA, WNK1, ATP5MC2, CANX, HLA-C, CKAP2, ATP5MK
Column: EMS152526-supplement-Supplementary_Tables.xlsx-Table_S32-Unnamed_8
Caption: of PB or BM samples from control subjects and age-matched individuals undergoing G-CSF treatment (**Supplementary Tables 1-6**)

Genes (952): PDZD8, MMP9, UBE2D3, FSTL3, PLXNC1, CXCL8, NCKAP1L, RPL7A, S100A6, TMBIM4, GRN, MTDH, PPP1R2, EIF3K, C11orf58, HCST, COTL1, SERPINA1, CLEC12A, COX6B1, STK17B, LTA4H, S100A11, YBX1, CCNDBP1, OLFM4, SH3KBP1, OGFRL1, MEGF9, ASPH, RPL8, RPS6, PTMA, RNF149, CD164, RPL24, RGS18, PTK2B, HLX, TFF3, GNAS, ARPC4, RNF24, ZNF207, FTL, PTPN6, WAC, MT-ATP8, RPL10, FNBP1, TMA7, HNRNPA3, ARG1, LDHA, CHMP3, CDKN2D, PRDX5, LGALS1, SEC62, CD47, C6orf62, TMEM258, RPL26, PRPF40A, VPS29, PAK2, PFKFB2, REEP5, LBR, CD24, PLEK, ATF7IP, GRINA, TRA2A, PLSCR1, DDX3X, RACK1, YWHAH, H3-3B, NAPRT, RGCC, AP2S1, CYP4F3, BNIP3L, GAS7, WNK1, BAZ1A, RAC2, OSTF1, FGD4, RPL17, SLC71A2, HMGB1, YY1, ENTPD1, SEPTIN7, PYGL, ZFP36L2, HERPUD1, MYO1F, MICOS10, CTSS, IL17RA, ZYX, GCA, MOB1A, EMB, RPLP0, CALM2, RPL18, SYNE1, SCPEP1, VAMP8, UQCR11, ZNHIT1, SFXN1, ZFAND5, CEACAM21, CPNE3, FMNL1, RETN, HNRNPD, RPS10, LDLR, NFKBIZ, MYL12B, GRK6, FOSB, CBX3, CCNI, VAPA, MT-ND4, CAPNS1, H3-3A, EDF1, GSR, JUNB, BTF3, IL2RG, CDC42EP3, MCL1, ATP5MJ, HMGB2, RSRC2, OLR1, VPS35, IER2, MNDA, GLRX, PRR13, JUND, TALDO1, HSPA8, COX5B, CLEC4E, CDC42, FES, ERO1A, RPS26, HSPA1A, KLF6, UQCRFS1, CCPG1, RPS27, POMP, ADGRG3, ORAI2, RGS19, IRF2BP2, ATF4, CYFIP2, CEP350, PAG1, RPS18, PRKAR1A, AGTPBP1, WBP2, RPS14, RPL37A, DNAJB14, TGFB1, RPL10A, PGLS, ANXA1, NCF4, MT-ND4L, RPS29, RPL36, MSRB1, LAPTM5, N4BP2L2, MAP1LC3B, CEACAM1, CITED2, IFITM2, BST1, TM9SF2, EIF1AX, TKT, TUBA4A, UBC, VPS28, MTPN, RTN3, OAZ1, FLNA, TPT1, ATP5IF1, GDI2, BPI, LST1, FOXN2, CXCR4, KIF1B, ATP11A, GGNBP2, RBMS1, AP3S1, SFPQ, TMSB10, NCF1, RPS23, SERPINB1, FERMT3, RPL28, SOD2, GSTO1, UQCRH, DDX6, DAZAP2, DYNC1LI2, TNRC6B, AP1S2, RPL31, SEC63, NCOA7, FPR1, AZI2, S100P, DIAPH1, RPL5, ARRB2, ORM1, SQOR, FGR, TP53I11, DUSP6, STK4, RGL4, DHRS9, SCAND1, PPP1R12A, PET100, CLEC4D, VIM, SH3BGRL, LTB4R, SRP14, RAB32, EEF1A1, ATP5PD, WASHC4, HNRNPDL, KBTBD7, MT-CO2, STAT3, SLC2A3, ANXA4, RPS27L, S100A9, BRK1, IFT20, UBA52, RBM25, CMIP, AGPS, PNN, CHIT1, BCLAF1, CERT1, ATP6V0B, PTBP3, NDUFB1, FAM217B, CSTA, CPEB4, PIP4P2, LCOR, MT-CYB, APMAP, CD44, ACTN4, MYL12A, STMP1, SKAP2, CNN2, GPR84, CD46, LGALS3, RPL27A, FRAT2, TPP1, CAST, KIDINS220, ALOX5, ENO1, HNRNPL, RSBN1, SMAP2, ARPC1B, GSN, B2M, COX7B, RPL14, RSL24D1, C3AR1, NBEAL2, ANP32E, ADD3, RHOG, ACTB, RPS25, UBE2B, CSTB, ACTR2, BTG1, C1orf162, CLC, MCEMP1, STX3, RPS7, HNRNPU, SUB1, H2AZ2, GTF2I, PPP3CA, RPS3A, LSP1, TLN1, PTPN22, CELF2, RCSD1, ACSL1, BOD1L1, IDI1, CHD2, C9orf78, MRPL51, PNISR, MAP3K2, UQCRB, HMGN1, EIF4EBP2, EIF4E3, PRMT2, CFL1, HIPK1, TSPAN2, TMOD3, SAT1, COMMD6, HLA-B, PRKAA1, MSN, RPL15, ITGAM, TRIB1, ATP5MK, RPL41, CEACAM8, SPINT2, MT-CO1, PGK1, HNRNPH1, EIF1B, ITGB2, COX6C, PRKCB, RPL7, MT-CO3, MT-ATP6, DDX17, NCF2, ENY2, ARPC3, SYNE2, RPL37, ATP5F1E, LPCAT2, HNRNPC, BZW1, ATP5PF, CD177, PAPOLA, S100A8, HBB, TPM3, RPL32, DBNL, CYBA, HSBP1, PLCG2, UBB, KIAA0930, XRCC5, COX7A2, ACAP2, RASSF2, CALM1, RBM5, STOM, SKP1, RBM3, ZNF770, PKM, STXBP2, SVIP, SRPK1, BCAP31, ABTB1, NDUFA13, ANXA11, RBPJ, GHITM, SP100, GABARAP, PJA2, ATP5ME, NDUFA3, RPS13, LITAF, LPGAT1, IRAK3, RPS2, YPEL5, ICAM3, CTSA, ACER3, RHOA, LYZ, PPP1CA, RPL3, LASP1, TYROBP, SRSF9, SPG21, PTPRJ, APBB1IP, GABARAPL2, MBD4, TSC22D3, RPLP1, PCBP1, GRB2, PSAP, MS4A3, DYNC1I2, MYL6, PLAC8, HSD17B12, CCDC125, WASF2, GNB1, CST7, GNAI2, RBM8A, RPS15A, SUSD3, GPI, VASP, RPL38, YWHAZ, GNAI3, LCN2, SYNGR2, MED13L, ARF1, NTNG2, ANAPC16, RPS20, VSIR, FAR2, CYRIB, COPE, SPN, FTH1, PNRC1, IQGAP1, PGLYRP1, DNAJA1, C5AR1, BBLN, MT-ND5, TRA2B, BIN2, AGTRAP, RALGAPA2, ACTN1, CSF3R, JAK1, SNX3, PSMA4, COPS9, GNB2, ATP11B, SEC61B, TPM1, SLC38A2, TGOLN2, SEC61G, LAMTOR4, SERP1, RAC1, WDR1, MAPK1, HNRNPA1, PPP2R5C, S100A12, QSOX1, RPL36A, HP1BP3, GADD45A, RPL9, ARHGAP30, CAMP, PCMT1, BNIP2, AAK1, YME1L1, TPI1, DBI, ASAH1, RCOR1, YWHAB, EEF2, DYNLL1, RPL6, PSMB3, SERINC3, LILRB2, G6PD, SPTLC2, BRI3, CD63, ANXA3, RPL21, LAMP2, RPL23A, RNASE2, RPL12, SLA, HP, GYG1, ACAP1, FBXW2, PRRC2C, PFDN5, SEC11A, EIF5, SUMO2, CLINT1, HLA-E, AZIN1, ATP5MF, TMEM123, HIF1A, FCER1G, HM13, RAB31, WTAP, RPL35, JAK3, KLF13, SH3BGRL3, SCP2, STAG2, PFKFB3, RIOK3, ARHGDIA, CDC42SE2, ARPC2, FAM177A1, RPS17, MBOAT2, ACTR3, TRAPPC1, KIF5B, ARFGEF1, HSP90AA1, UQCR10, ITM2B, RFLNB, HLA-A, MT-ND3, PIK3AP1, PPP1R18, FAU, ZBTB7A, NDUFS5, TNFAIP8, EDEM3, RPS15, NDUFA2, ID2, SDCBP, FOLR3, DNAJC13, ANXA6, RPS21, MACF1, LILRB3, PDXK, CTSD, TMSB4X, RAB5IF, EIF4B, EIF4G3, SREK1IP1, SPI1, ALDH3B1, PTPRE, HIPK2, RPS11, FCN1, PGD, PABPC1, CYSTM1, ME2, PHACTR2, COX6A1, ATP5MG, FAM107B, PLBD1, TMEM154, DACH1, RPL23, EP300, PGAM1, CSGALNACT2, CCND3, RPS27A, ABCA13, ATP8B4, OSBPL8, HCK, TMBIM6, FKBP1A, CLIC1, CHP1, RAB7A, EEF1D, CFP, GPSM3, LYPLA1, LILRA5, TCN1, TOR1AIP1, RPS12, MS4A4A, LCP1, MYADM, PIAS1, PPM1B, ALOX5AP, EVI2B, KBTBD6, VAMP2, ARPC5, EIF2AK2, ARL6IP4, MSRA, EIF4G2, CD82, TXN, RSRP1, GLIPR2, SERPINB10, DDT, APAF1, IGSF6, CMTM6, LYST, CSNK1A1, RPL22, MCTP2, COX8A, UGCG, GNG5, METTL9, MT-ND2, RPL36AL, SYK, FLOT1, ELOB, CSDE1, CCDC85B, NSUN5, CEACAM3, COX4I1, PTPRC, EIF2S2, RBX1, BSG, ZNF394, MARCKS, RPL34, NDUFB9, ATP2A3, RAB8B, RPL19, CAPZA1, H1-10, RPL30, PPP2R5A, ARHGAP9, QPCT, HNRNPK, SAMSN1, CAT, ANTXR2, SF1, TAX1BP1, ALPK1, CFLAR, SCAF11, EIF3E, ATP6V0E1, NABP1, RPL13A, SON, ATP6V1G1, UBXN4, CHCHD2, CRISP3, COX7A2L, ZBTB20, MIDN, RAP1B, FOXP1, S1PR4, NEDD8, CEBPB, NDUFA1, LAMP1, NACA, TES, INHBA, JDP2, MYH9, ACTG1, COX17, EMP3, SIRPB1, SRSF5, EHD1, RPS19, LRRFIP1, BAZ2B, CD37, NLRC4, RPL4, CIRBP, TESC, ROMO1, ANXA5, RPL29, CEACAM6, PFN1, HAPSTR1, ABHD5, DNAJC5, LYN, INTS6, FBXO9, AGFG1, H4C3, HSD17B11, CD55, PTAFR, CYBB, PTP4A2, FOS, BCL2A1, P2RY13, RAB21, DHRS7, EIF3L, CD93, FLOT2, SERF2, NCOA4, CKAP4, MPC2, SPTBN1, IRS2, PLP2, PPIA, RTN4, LAMTOR5, HK3, DDX5, RPS16, RPS28, TXNIP, ALDH2, MBNL1, SEMA4A, NIN, ARHGDIB, CORO1A, CEBPD, CEBPE, SNX10, VCL, JPT1, CHI3L1, TIMP2, NDUFA11, GSTP1, GMFG, EFHD2, OST4, RAB18, MT-ND1, ARL6IP5, ATP5MC2, PTX3, CAPZB, RPL18A, LAMTOR1, RAB27A, RPS3, RPL39, ROCK1, TUBA1A, UBL5, MACROH2A1, S100A4, CDA, POLR2L, MXD1, TSPO, RPS8, MORF4L1, DEFA3, SRGN, ZFP36, UBE2L3, WSB1, C19orf38, COX7C, UGP2, KLF7, IKZF1, RPL35A, ZNF106, MAP2K3, LIMS1, MMP8, CAPG, OSCAR, GCLM, DUSP1, RPS24, TBCA, KLF2, RAB10, ANP32A, COXFA4, GNAQ, PYCARD, ATP6V0D1, TLE4, BLTP1, RPL13, CKLF, RBM39, ATP6AP2, PSMA7, CD302, NAMPT, RPL11, RAB11FIP1, SORL1, TAF7, HCLS1, CLK1, SLC16A3, ELOVL5, PSTPIP2, NOP10, TAPBP, CAP1, CHMP2A, SERBP1, RPS4X, RPLP2, TOMM7, CNPY3, ADSS2, BASP1, ENPP4, HMGN2, NFE2, RPSA, SLPI, EIF1, RNF145, ANP32B, AIF1, IVNS1ABP, UPP1, FCAR, RPL27, ATOX1, CCNL1, PLEKHA2, SF3B1, SLC25A3, SLC40A1, FYB1, VSTM1, AKAP9, PRAM1, OGA, CALM3, TRIR, SRSF2, SORT1, NKG7, LIN7A, FBXL5, RPS9, PADI4, LAMTOR2, GAPDH, PPP1R15A, EML4, PHF20L1, HLA-C, GRK2, HNRNPA2B1, ABI1, LTF, NCOR1, BLOC1S1, MAPK14, PCBP2, SRSF3, B4GALT5, PRPF38B, GBA1
Column: EMS152526-supplement-Supplementary_Tables.xlsx-Table_S32-Unnamed_16
Caption: of PB or BM samples from control subjects and age-matched individuals undergoing G-CSF treatment (**Supplementary Tables 1-6**)

Genes (1025): SNX10, IL4R, S100P, VCL, TNIP1, CSTA, HK3, GLUL, QSOX1, ZEB2, ANXA11, FOXO3, NAIP, IDS, PPM1B, MCTP2, MTDH, TUBA1A, VASP, TAPBP, TYROBP, FTH1, CYRIB, COX7B, SERF2, PRKCB, IRAK3, ENY2, MSRB1, RPS27A, CD37, TMA7, RPLP1, FERMT3, CXCR2, ABHD5, APLP2, PPP1R15A, KLF6, PRAM1, CLEC4D, FTL, SNX3, SRPK1, VNN1, FAM217B, ARPC5, MSL1, STAT3, APOBEC3A, C5AR1, TMEM154, SRGN, RPL30, CST7, ZFP36L1, ALPL, RPL27, BCL2A1, HCK, POMP, TMOD3, COX6B1, TM9SF2, MT-CO3, GRK6, SERPINB10, CD53, ARRB2, RALGAPA2, WDR26, P2RY13, GBA1, RPL24, RPS14, MLF2, RAB5IF, PRDX5, ITGAM, PPP2R5A, RABAC1, SLK, ENTPD1, CAMP, TRIR, PFDN5, UBE2D1, GRINA, MT-ATP8, ITGB2, LRRFIP1, ANXA5, TKT, AAK1, EP300, CPNE3, RIPOR2, RBMS1, TP53I11, RPLP2, TAGLN2, APBB1IP, KDM7A, RNF130, ROMO1, JPT1, HAPSTR1, LIN7A, ELOB, SON, RPS25, ZBTB7A, CIRBP, SELL, SELENOK, SLC2A3, MBNL1, DUSP1, RAB10, SYF2, PYGL, FOS, EMB, XRN2, B4GALT5, MOB1A, ZNF281, RAD21, MMP25, GPCPD1, RPL37, ATP11A, SH3BGRL, NCF4, NR3C1, CERT1, RGS18, NABP1, ARL8A, CYBB, HNRNPK, TSPAN2, RAB32, ADAR, EFHD2, RPS15A, PLAC8, N4BP1, RALB, BLTP1, CFL1, GMFG, GRB2, RNASET2, NMI, CAPG, HMGB1, MAPK14, MYL12B, SUMO2, RPL23, NCOR1, PTPRE, HNRNPU, EEF1D, DBNL, ADGRG3, SORT1, NIBAN1, GGNBP2, CD24, H2AC6, GAPDH, FOSB, RAB8B, TXNIP, SAT1, RPS19, PPP1R18, SMAP2, GPSM3, IGF1R, CDC42, YTHDC1, SP100, CSDE1, RPS26, RAB18, PLSCR1, GTF2I, IL6R, SF3B1, ARG1, DYSF, DDX17, TRIB1, ICAM3, PRRC2C, PPIG, CYLD, RPL7, GPR160, CXCL8, RPS16, TNFAIP6, PCBP1, GABARAPL2, KRAS, CDKN2D, MEGF9, COX17, PTEN, RTN3, COX8A, RAC2, PTPN6, MYADM, CNN2, DDX3X, CHCHD2, HLA-C, BTF3, RHOG, MYL12A, SEPTIN7, UBL5, MSN, FMNL1, RPL8, CSF2RB, CEACAM1, MSRA, HIP1, LILRB3, CSGALNACT2, RBP7, RBM3, MAP2K3, ATP5F1E, DICER1, CD44, LYST, ARPC3, SLC16A3, EIF2AK2, PLXNC1, TPM4, ATP6V1C1, QPCT, MMP9, PGAM1, ABI1, SRP14, ASAH1, LRRK2, MNDA, PROK2, NBEAL2, ASAP1, CCPG1, SHKBP1, UBB, GCA, SEC61B, KLF2, LTB4R, SORL1, RPL37A, CLIP1, OSTF1, SMPDL3A, SNX18, AGTRAP, GNAI3, SIRPB1, KLF13, BLOC1S1, PDCD10, BIN2, CD63, TNFAIP8, DEFA3, FAM177A1, DUSP6, NFKBIZ, LSP1, MTPN, VMP1, RPL32, HCLS1, RFLNB, PYCARD, GSN, RPL7A, USP15, COX5B, SERINC1, FKBP5, SNRK, FYB1, STXBP2, CTSH, RSRC2, CYBA, SLC71A2, PTP4A2, RPL5, RTF1, WNK1, CNPY3, MXD1, COXFA4, ZYX, RPS8, OST4, HEBP2, RPL35A, PRR13, ATP5IF1, TPT1, GAS7, PPP1CA, NOP10, PKM, CAT, AZIN1, EVI2B, UPP1, PGS1, ALOX5, LAPTM5, BST1, OGA, IQGAP1, TAOK1, PTGS2, SELPLG, FCGR3B, S100A12, CR1, RAD23B, GNB2, LGALS3, JAK3, TALDO1, ACTB, OGFRL1, TYMP, STK17B, RPS28, RAB31, LILRA6, CLEC12A, NFKBIA, APMAP, PPP1CB, DIAPH1, GLIPR2, RPS6KA3, BNIP3L, CLC, FLNA, TRA2B, RPS10, SEC62, MT-CYB, ZMAT2, MCL1, KBTBD6, TMEM91, ATP6AP2, RPL15, F5, DDX6, RPL38, GSR, GLRX, CHMP2A, ID2, MT-CO1, BPI, H3-3A, CDC42EP3, CAST, MIDN, RGL4, ATP5MJ, PPP4R2, NPTN, C6orf62, SERINC3, LTF, COX4I1, NDUFB3, CTSD, RPS15, ATP5ME, G0S2, HNRNPA3, TIMP2, MAPK1, TMSB4X, TNFSF10, FPR1, NDUFA1, ITM2B, DDX5, GNB1, CD48, RNF149, NIPBL, SHOC2, NEDD8, CD82, PREX1, SH3GLB1, AGFG1, HSBP1, GNAS, TES, SLC6A6, FRAT2, ACAP2, EXOC6, MCEMP1, MS4A6A, FFAR2, NUP214, CTBS, ARHGAP30, SMCHD1, SUB1, RASSF2, FBXO9, CTSS, ATP6V0B, HCST, MAP1LC3B, NICOL1, SEC61G, RPL11, RPS6, COX7A2, R3HDM4, ATP6V1G1, STAG2, PIP4P2, RBM47, ROCK1, CCDC125, RB1CC1, SF1, CD302, SLC40A1, CPEB4, PTPRC, WTAP, CAP1, ARHGDIB, WDFY3, TPI1, TESC, CRISP3, TXN, NUP58, SULT1A1, ABHD2, SRSF5, TAX1BP1, ENO1, GPR65, RPL10, HERPUD1, PRKAR1A, RHOA, GADD45A, RBM5, LAMP1, LBR, CELF2, COTL1, PABPC1, CTSA, CD46, RSRP1, CREBRF, CFLAR, HIPK2, AGO4, ATRX, ANP32A, RPL13A, TSC22D3, MACROH2A1, LTA4H, RBM8A, BCL6, NDUFB9, HMGB2, NACA, STX3, CD93, FPR2, SIRPA, OAZ1, XPO6, IFRD1, MMP8, LPGAT1, EPB41, GRN, PRPF38B, RTN4, CHP1, FAR1, RPS9, TOB1, EEF1A1, ANPEP, ZFP36L2, SF3B6, CYFIP2, TNRC6B, CKLF, COX7A2L, ATP2A3, GNAQ, PADI4, PJA2, PPP1R2, ARPC4, TPST2, TLR1, CREB5, COX6A1, BNIP2, PLEK, HIF1A, PCMT1, GPAT3, PAIP2, ADAM8, TAGAP, JAML, LIMK2, SFXN1, HBB, TBCA, SH3BP5, RPS3A, CYTH4, PHACTR2, WSB1, RPS6KA1, DOK3, ACSL4, ERO1A, WAC, SULT1B1, CD164, CAPZA2, RPL18, MAP3K2, CSTB, RPS29, TRA2A, YPEL5, PIAS1, EIF4B, ZFP36, LDHA, RGS2, TAF7, EIF1, ADGRE5, EHD1, YWHAH, RPS21, SLCO3A1, GNG2, RASSF5, NDUFA13, FAU, NDUFA11, TIMP1, UQCR11, PAPOLA, CCDC85B, STK4, PCBP2, GPR84, TPM3, HMGN1, PLP2, FBXL5, RPL21, HSPA1A, SERPINA1, CBX3, RNF24, NFIL3, PTK2B, ARPC1B, RPS12, STAT5B, ATP5MG, IDI1, PAG1, TMBIM6, LY96, RPL6, SOS2, FCGR2A, SYNE2, VIM, UBC, RPL36AL, CEBPB, SLC37A3, MED13L, CLK1, CLEC4E, KLF7, GRK2, C11orf58, RPS3, RPS7, GDI2, MT-ND5, SOD2, UBN1, ATF4, CEACAM8, PSMB3, CASP4, H3-3B, ADD3, GNG5, WAS, RPS13, KIF5B, SRSF9, HNRNPA2B1, RAB7A, ACTN4, SRSF3, PCNX1, NCF1, SVIP, AGTPBP1, RPL12, MT-ND1, SH3BGRL3, S1PR4, RPS20, IRS2, SLC11A1, IL2RG, MYH9, CCNDBP1, PLIN3, SERP1, TRAPPC1, CORO1A, SPTLC2, MACF1, COX7C, RSL24D1, PLCG2, BBLN, TLN1, COMMD6, MAP4K4, PFKFB2, CXCR4, SPG21, MT-ATP6, RPL14, S100A9, SH3KBP1, YPEL3, PTAFR, CDC42SE1, ORAI2, IGSF6, UBE2B, IL1R2, RAB2A, MT-CO2, BASP1, DHRS7, SKAP2, PET100, PSTPIP2, UBE2D3, PXN, PDZD8, RPS27, LITAF, RNF10, IER2, RPL28, ITGAX, RPL17, LENG8, TOMM7, ACTR2, MT-ND2, MT-ND4, BAZ1A, RNF145, IRF1, PPP4C, PSAP, UBR4, ANXA1, FNBP1, PNISR, ULK1, CALM1, ARHGAP9, RPL13, PGD, PGK1, GSTO1, ZNF394, HP1BP3, EIF5, CALM3, NCOA4, SDCBP, LAMTOR4, RBPJ, DENND3, STOM, OLFM4, MYO1F, TMX4, LILRA5, UGP2, C3AR1, AP1S2, RAP1B, LST1, CEBPD, TFF3, NAMPT, PADI2, RPL36, YME1L1, ADM, WIPF1, LASP1, PHC2, LRP10, SYK, MT-ND4L, TNFSF13B, RGS19, CARD16, IFNAR1, HLA-A, NUMB, HNRNPL, H2AZ1, PRMT2, S100A8, ATP5MK, TLE4, JAK1, EIF4G2, SYNE1, HSP90AA1, USP10, CMIP, UGCG, PPP3CA, JUNB, VNN2, PFKFB3, CYSTM1, ATP6V0D1, SLA, HNRNPH1, RTF2, RPS11, GYG1, ARF1, CMTM2, UQCR10, IKZF1, CSF3R, NTNG2, NCKAP1L, PAK2, CAMKK2, HSD17B11, TUBA4A, UBE2H, CKAP4, MARCKS, UBALD2, TMEM59, CLINT1, RPL41, MBOAT2, WASF2, LIMD2, MORF4L1, LYN, PLBD1, ADSS2, TSPO, ACTR3, CAPNS1, PTBP3, ASPH, CAPZB, HLA-B, YWHAZ, PRKCD, IVNS1ABP, LGALS1, FKBP1A, LILRA2, OSCAR, HNRNPC, REEP5, RNF13, RAC1, CDA, PIK3AP1, CCNI, IRF2BP2, AKAP13, EVI2A, CD14, KBTBD7, IFNGR2, FLOT2, LCN2, RAP1A, RPS24, XRCC5, ORM1, VPS28, ACTG1, MKRN1, RPS23, RAB27A, PELI1, STEAP4, FOLR3, LPCAT2, TGOLN2, VSIR, FNDC3B, RPL34, S100A4, LIMS1, PGLYRP1, BAZ2B, BZW1, CD55, CTDSP1, ZNF207, NIN, METTL9, RBM39, SQOR, ELF1, LAMP2, UQCRB, ATM, EIF4E3, SCAF11, B2M, SERPINB1, ZDHHC19, BCLAF1, TNFRSF1B, CLIC1, UBE2R2, PFN1, RPL22, CMTM6, UBXN4, ATP11B, SRSF2, BOD1L1, SPI1, RPL27A, SLC25A37, MGAM, FLOT1, LAMTOR5, NCF2, TMSB10, FAM107B, MBOAT7, ABTB1, CYP4F3, EMP3, MSL3, UBE2J1, MYL6, CCND3, KIDINS220, ZDHHC20, WDR1, CDC42SE2, VAPA, NT5C3A, LRG1, PSMA7, LDLR, ARPC2, ARHGDIA, IL17RA, TMBIM4, CLEC4A, SAMSN1, DAZAP2, RBX1, PNRC1, RAB11FIP1, RETN, CFP, C19orf38, VAMP2, PGLS, CLTC, UBA52, ATXN1, GABARAP, RPS2, SLC12A6, DOCK2, RIOK3, RSBN1, PHF20L1, AQP9, SEMA4A, LTB, NKG7, MEF2A, JUND, PDXK, FGR, NFE2, HLA-E, HMGN2, TGFB1, CALM2, SKP1, DNAJA1, S100A6, YWHAB, RACK1, MAP2K6, NDUFB1, JDP2, G6PD, NQO2, HP, BRI3, RHOB, MT-ND3, IFI16, PTPN12, PCYT1A, POLR2L, ATP6V0E1, RPL9, ARL6IP5, OTUD1, RPL26, MYD88, ACAP1, C1orf162, FCAR, S100A11, APAF1, CCNL1, ARLN, LYPLA1, FCER1G, RPL19, RPL29, PPP1R12A, AIF1, FCN1, LAMTOR1, ACSL1, N4BP2L2, TMEM170B, SFPQ, LYZ, CA4, IFITM2, ACTN1, TLR4, TCN1, BCAP31, CEP350, GNAI2, OSBPL8, BTG1, CD177, DOCK8, ADAM10, CAB39, KIF1B, LILRB2, SCPEP1, ZNF106, CAPZA1, CBX4, ALOX5AP, PPP2R5C, RPL39, LCP1, ZFAND5, ANXA3, STK38
Column: EMS152526-supplement-Supplementary_Tables.xlsx-Table_S32-Unnamed_24
Caption: of PB or BM samples from control subjects and age-matched individuals undergoing G-CSF treatment (**Supplementary Tables 1-6**)

Paper: PMC7615267 (part 2 of 7)
